Paper: PMC12767366
Gene lists read by software from the paper's tables and supplementary files (Rummagene). Names were converted to human gene symbols, whatever the organism studied; row order is not kept.

Column: media-1.xlsx-Table_S13-Unnamed_7
Genes (218): GLUL, BNIP3L, CMPK1, ACBD3, RMDN3, NDUFB4, SFXN5, RBBP7, POU2F1, VIM, HTATSF1, SNTA1, LANCL2, PAK1, CRYL1, PSMD10, AP3B1, LAS1L, HS1BP3, GLUD1, DCP1B, CLCN5, PLP2, EFNB1, ATP2B4, TKFC, BTBD17, GPC1, CELF3, FSD1L, CAPN6, HSD17B10, LMAN2L, NECAP1, MYO6, CSTF2T, TASOR, GTF2A2, CHEK1, PFKFB4, PCBD1, PRAF2, PHF6, SHROOM2, FLNB, IGBP1, NFASC, RRM2, UBE2C, IGDCC3, PGPEP1, TTYH3, GLO1, SLC1A2, ATL1, ATP6V1F, MYH9, ARL6IP4, TCEAL5, FBLL1, SMS, EXOSC6, NCS1, WDR47, BRD2, CORO1A, PSD3, LMNA, HPRT1, SLC16A3, NTPCR, SLC2A1, ATP5F1B, HTRA1, NRAS, ATP1B3, AGTRAP, CLIC1, GINS3, MTMR1, SPECC1L, ADSS1, GYG2, PRDX4, PRDX6, POLD3, FOXG1, SLC25A11, PTBP2, GATB, DPYSL2, RP2, FABP7, CADM4, VSNL1, CLNS1A, CRABP1, LIN7C, TNFAIP8, ARL15, GYG1, GSTM3, CYB5A, FHL1, DDX54, FDFT1, ATXN2, CXADR, CAMSAP3, TRMT61A, HDAC5, GLS, ZNF286A, PTPRZ1, JAM2, PTBP1, FBXO3, CRMP1, NRCAM, MRPS15, KBTBD11, SLC25A22, HM13, TMEM11, SLC35E1, CENPH, NES, USP11, GALM, OXCT1, LGALS1, POLE, KIF4A, CTH, TMEM68, MTCH2, DSTN, NDNF, PLPPR3, NBEA, CD59, PRPS1, PLOD2, ACADVL, PITPNM1, PARVA, PLXNA2, CTNND2, CYFIP1, SMARCA1, SH3GL2, ARL14, BLVRB, CCDC167, MAP1LC3A, MCMBP, PLS3, NIPSNAP3A, MTTP, PYGL, NHLRC2, RBKS, PODXL, ATP9A, LIN28B, CRLF3, DOCK11, AGPAT4, DHFR, RUFY1, FGFBP3, HLTF, FLNC, ANXA5, FTL, HRAS, ELAVL2, BCAM, TCEAL4, HSPA4L, CPS1, GINS4, SEC23A, CERS6, ASS1, MOXD1, PLCL2, MORC2, ARF4, RBM3, SV2A, CRYAB, MOB1B, ASMTL, DCTPP1, FARP1, CDC27, CMIP, PPP3CA, S100A13, TOMM34, ZNF618, STMN2, CALB2, CKS2, ARFGEF3, MTCL3, ANXA1, ZNF219, SCPEP1, CAT, TSEN34, NUP50, CRABP2, SS18L1, KIF21B, DMD, FAU

Column: media-1.xlsx-Table_S13-Unnamed_16
Genes (91): EFNB3, IGLON5, PARD3, NPTN, CPSF2, GOT1, OPA1, ATP5F1B, UNC45A, ATP5F1C, DSN1, NNT, SLC25A4, VDAC2, PLCL2, HK1, PCP4L1, RAD50, UQCRC2, ACO2, CMTR1, SHMT1, UQCRQ, RFC5, ATP6V1D, THY1, TLN1, CALD1, SV2A, ATP6V0A1, NUP98, MRPS17, CYC1, TTYH3, THOC1, MDH2, IPO4, RILPL1, RPS21, CBFB, HSPA12A, ALDH5A1, FUBP3, FTSJ3, CLIC1, RPA2, DTYMK, CYCS, UQCRB, CHD7, KIDINS220, SLC25A22, SCG2, ATP5F1A, ATP5PO, TRIP13, VDAC3, PDHX, SRCIN1, SLC35B2, LETM1, RIOX1, SLC25A11, UQCRC1, MCM7, EXOSC6, ATP1A1, UQCRH, PCBP4, DOCK1, CS, RPL12, OXCT1, SLC25A12, EXOSC5, QARS1, CISD1, NOP2, GYPC, NDUFB10, CACNA2D2, CDK2, NDUFB11, NUP37, ATP1B1, LMNA, DNAJC7, BPTF, GINS3, MRPL50, VDAC1

Column: media-1.xlsx-Table_S13-Unnamed_26
Genes (128): CADPS, NASP, UBA52, PGRMC1, HAT1, NUCLEOLIN, PWWP2A, TIAM1, KIAA0930, NOLC1, HNRNPC, IGF2BP3, ANLN, CDCA5, KIF1A, MAP1A, SLC16A2, MAP2, ECT2, EP400, SMARCA5, EFNB1, TMEM192, SRRM1, CRABP1, PRDM16, RAP1GAP, FUNDC2, EXOC1, NEFM, MKI67, MSI1, MAPRE3, TBR1, WDR44, RFC1, UBA1, XPR1, RFTN1, PJA1, KIAA1671, RTN1, H1-5, DTNA, USP24, NUCKS1, SRCIN1, CSDC2, CDK16, JAM2, TCEAL2, PRICKLE2, RAB11FIP2, TCEAL3, HTATSF1, VIM, SIRPA, ARAF, ALDH3A2, GLYR1, CDYL, LMNB1, RRM2, CHD1, CHAF1B, H3C1, MGMT, NUF2, DENND1A, PLPPR3, CCDC167, FMN2, CNOT12, DSN1, NOP58, CHRAC1, CENPF, PABIR2, PHKA2, CUEDC1, CDK18, ADGRL2, CCDC86, MAPRE1, MTSS2, ILF3, MCM2, HMGA1, POU3F2, NES, GYG2, TRIOBP, ZNF638, EPB41, MSLN, BAZ1B, SVIL, PEA15, DPF2, CDK2, MAP1B, H1-3, INCENP, H1-2, POLA1, RPS6KA1, PGK1, HIRIP3, CXorf38, ARL3, SEMA4G, H1-4, TCOF1, H1-10, PDS5B, PTPN13, DDX21, SHROOM2, TMPO, RASAL2, NLGN3, JAM3, GTF2I, FARP1, DNMT1, CASK, ASMTL, GIGYF1

Column: media-1.xlsx-Table_S13-Unnamed_36
Genes (71): ZNF423, HCN4, CASKIN1, DVL2, ZNF638, NHERF1, SV2A, SMARCA5, IGF2BP3, THRAP3, SYN1, LDLRAP1, RRBP1, VIM, TRIM33, PPP3CC, LIG3, CENPF, NUP133, CBARP, FLNC, CDYL, PRKCB, ZNF516, PLPPR3, GPRIN1, NUCKS1, MAP1B, SET, DDX54, TIAM2, SYT6, SRC, GRIP1, GDAP1, NEO1, SGIP1, PLCH2, PDIA6, PSD3, CEND1, LLGL1, DDX21, SRCIN1, ABCF1, ANKHD1, TTYH3, AKAP13, CTNND2, HDGFL2, SMARCC1, VPS4B, LMNA, TPD52L2, KIDINS220, LMNB1, H1-2, TJP1, IGF2BP1, WDR44, DACT3, SHB, NUCLEOLIN, TMX1, CAMK2D, DNAJC5, SCAF11, EIF3CL, MAPRE3, CNOT12, GTF2I

Column: media-1.xlsx-Table_S16-Table_S14
Genes (147): HMGB2, ATP1A1, NDUFA6, SCRN3, ATP5F1A, UBA52, SLC35B2, BLVRA, SH3BGRL3, SQLE, CD276, GPC1, NDUFA5, ATP6V1D, GPT2, RPAP1, SLC25A3, NES, CPNE2, KRT8, CBR1, CBX3, FLNC, UQCRC2, ME3, GYG1, SFN, RPS4X, TTC19, CA2, PARN, PTGES2, PRPS1, MCCC2, ADSS1, EFNB1, IPO8, HEBP2, WNT7B, THOC1, DAXX, FABP7, PHB2, SWAP70, ZNF705B, PCSK9, PAM16, CYFIP1, RBMX2, OPA1, MED8, ANKRD12, NDUFB11, SH3GLB1, CYC1, ATP5MG, CRABP1, PPP1CA, TSG101, SNAPIN, PTGR2, FAM114A2, MOXD1, SPCS2, HACD2, SNCG, BRD2, CAT, SLC30A9, TMTC1, PSMD9, HM13, GPRC5B, PANX1, RMDN3, CYRIB, SIGMAR1, NDUFS1, MRPL50, SLC25A5, SFXN1, PLD3, RPS15A, TM4SF4, CHCHD3, MTMR1, ZNF548, SLC25A13, ATP5PF, ELAVL2, NDUFA7, FOXG1, NCSTN, PDHX, FBXO3, RBM3, FIS1, SPG7, DHRS7, RIOX1, SFXN5, RBM47, KRT18, OCIAD1, PFKFB4, COL1A2, RBMXL1, RRP12, PRDX4, UQCRQ, MRPS17, QARS1, LGALS1, DOCK11, TBR1, CMIP, CPSF2, VDAC1, ATP5F1D, TCEAL5, KATNAL1, DDX27, PCBD1, TUBA4A, EEF1A1, F11R, METAP1, COMMD1, RPS11, COL2A1, DCAF7, TMEM11, DSP, KRT19, UQCRC1, NAT10, SLC25A1, ZNF706, ATP5F1C, CHTOP, GAMT, CD59, UQCRB, TRIM56, NDUFB10, TMED4, ATP5PO

Column: media-1.xlsx-Table_S18-Unnamed_2; media-1.xlsx-Table_S19-Unnamed_2
Genes (1695): DMXL2, GFPT1, NEFM, GAB2, BAZ1B, NUP210, RALGAPA1, TUBB, RPL4, CHD7, SHANK2, MACROH2A1, NSRP1, PAK5, SRF, CRABP1, MAGI1, ABI1, RPL23A, HCN4, SHB, ZC2HC1A, NUFIP2, HNRNPU, DDX51, LARP4B, ULK1, KIF3A, NRBP1, SMC4, NCOR2, PRAG1, CADPS, SOX1, DSP, DEK, RGS12, DAB2IP, FZD3, GTF2F1, SUGP2, FASN, RPL15, RANBP2, UBAC1, RIMS2, RNF20, ANKZF1, IGF2BP3, SLC4A8, BLTP3A, RPS17, SLU7, HSP90AB1, YEATS2, RTN1, DPYSL5, EIF3A, DNAJC6, PYGB, CTTNBP2NL, MTFR1L, RFX7, AKT1S1, BCLAF3, ZNF652, RANBP1, KLC4, SORBS2, KDM2A, KLC2, CBL, GBF1, EEF2, MIA3, ZNF148, MLF1, MELK, UBR5, HSF1, NUP98, DPF2, INPP5F, PLCH2, LMNB1, RPRD1B, PDLIM5, RASGRP2, CDC42EP4, BABAM1, TP53BP2, DTD1, SDC2, NANS, PAXX, MAP2K2, UBXN7, PPP1R7, TOMM20, SNRNP200, CEND1, SMARCAD1, CELSR3, OSBP, PURB, VCAN, YJU2, RSF1, CRTC3, DNM1L, PIP4P1, PODXL2, AAK1, ERC1, HNRNPA2B1, AUTS2, EP400, LRRC47, AHCTF1, CLCN6, EEF1D, EXOC1, HNRNPC, SNIP1, REEP2, ZNF830, SLC39A7, PRPSAP2, PTK2, KAZN, HECW1, RBM14, C11orf96, MYCBP2, STMN1, NIBAN2, RBM15B, STUB1, CCDC86, ARK2N, PRKAR1A, CAMSAP3, PSMA3, PLPP6, ZNF768, MAP2, F11R, ARID3A, PGAM1, USP8, POU3F2, BCR, SCRIB, CENPC, NUF2, SUGP1, CDK13, SORBS1, BAD, TMEM192, ERCC5, PRICKLE2, SRCAP, CEP250, PI4K2A, FAM171A2, MYO18A, RBM5, LDLRAP1, CLTC, PTDSS1, TOE1, RAB1A, PPM1H, DDX24, ACTB, TFAM, SOX3, CEP135, TBC1D10B, ALDOA, PKN2, HNRNPM, CLASP1, ZC3H13, TJP1, PHKA2, SYNE1, ZYX, TBC1D22B, ZKSCAN4, PRRC2A, GNAS, TXLNA, SNX17, PGM1, MYBBP1A, SPTBN2, TRIM71, SCAF4, KIF4A, KRI1, HNRNPA0, CAP1, LMF2, POLD3, EI24, PPIL4, GIGYF1, PPP1R14B, TUBGCP3, SRP72, RAD23B, SUDS3, DDX21, IPO5, YWHAQ, RBM25, ATN1, MYO9B, VDAC1, CD276, NCK2, CLASRP, PRRT2, ANKHD1, NES, DENND5B, SYAP1, RBBP6, ATG9A, CKB, CTR9, JAM3, TOP1, SMYD3, PPP6R3, RABGEF1, ZC3HC1, ATF7IP, JPT1, PRPF38A, RBM39, DBN1, UBR4, RPL14, TOMM70, XRN2, R3HDM2, ZNF660, KIAA1217, PCDH1, CHRAC1, ARFGAP1, QSER1, NCK1, NEURL4, ARFGAP2, PCM1, MARK3, ING5, RPS6KC1, OTUD4, KMT2E, SEPTIN7, SIRT2, CDS2, ANP32A, PFKFB2, ZBTB21, NOPCHAP1, TPI1, SNTA1, CHERP, IRF2BPL, RAF1, PDCD4, STX4, LMNB2, BUD13, PARP1, HECTD4, NAV1, NOP58, SLC4A4, XRCC6, TADA3, SV2A, HDAC2, ZFHX3, ADAM9, NDRG2, ANKIB1, COASY, MAPRE2, SBF1, ZNF532, BCL2L12, UBE2O, PELO, KIAA0930, KLC1, HNRNPUL2, PDPK1, NUP188, FNBP1, FSCN1, MAP3K2, RBM27, SLC16A2, PHRF1, AP3B2, CDK17, SRSF6, XKR7, DACT3, LBR, SRSF11, NACA, CSDC2, POLA1, LUC7L3, HDLBP, TCEA1, FGD1, RAPGEF2, TSC2, PAIP1, DHX57, PTTG1, PTPRN2, DOCK6, TMEM245, PYGO2, TIAM2, EML3, WWP2, TPD52, TPX2, PTPRZ1, RBMXL1, LIMK1, VIPAS39, KLHL4, GOLIM4, UNCX, SEPTIN9, PPIG, PRKDC, PALM2AKAP2, OGFR, ATXN2, ZNF609, NFIL3, TOP2B, MAD1L1, PAK1, DKC1, INA, MAP3K1, PHF8, RAP1GAP, CSNK1E, ASPH, RTN3, EPS8, NOP56, NAB2, HELZ, DNPH1, ASAP1, PGBD5, MPDZ, PACS2, LIMA1, KCTD12, LDB1, PSMD1, SYT6, CCP110, MAGI3, MAP1S, SVIL, SLC39A10, LIMCH1, HNRNPH3, MATR3, MTCL2, RMDN3, ARAP1, PI4KA, SAP30BP, EFNB3, JMJD1C, CCNYL1, ENSA, TFPT, NFRKB, BAIAP2, SRSF10, BPTF, KSR1, ALB, SUPT5H, NUP160, SFSWAP, USP47, CAMSAP1, CXorf38, TPR, PTDSS2, ZNF316, SEPTIN5, SGPP1, CDYL, RIMS1, CWC22, NCOA2, TASOR2, SHROOM4, CHKB, PLEKHA5, PKN1, PSMF1, RNPC3, THOC5, CIRBP, ARHGAP23, SNTB2, GPR161, HMGA2, USP7, IGF2R, TSC22D4, FLCN, NDRG1, TRIM33, TUBB2B, IQSEC1, CALD1, KCTD15, TRA2A, PLCH1, NOLC1, RAI14, TPPP, BCL9, CASZ1, SEPTIN2, SLC4A7, SRSF1, MAP6, GPALPP1, TMEM201, RAD50, HSPD1, STK39, HRNR, HSPA12A, SORT1, NCAPG, EPHB2, R3HCC1, CTNND2, DIS3L2, LAMTOR1, REM2, MYH9, ZFAND3, WEE1, SLAIN2, TOM1, RSRC1, MDC1, LMNA, PROSER2, KMT2A, TBCB, PRKACB, AKAP8L, MRC2, WRNIP1, HSPA4, MAP4K4, ABCA2, MORC2, PCBP2, ANKRD34A, HDAC6, CDK1, SLC4A1AP, PTGES3, ZC3H15, NCAM1, ZC3HAV1, CSRP1, HNRNPK, ZMYM4, NPM1, PNKP, DIDO1, TERF2IP, INTS1, DDX23, ENAH, RALGPS2, KDM3B, ARHGAP35, ELOA, RPL12, PRP4K, MTCL3, GPSM1, SNW1, BRAF, TOR1AIP1, PHF2, ZNF638, SRSF2, UBQLN4, SYNJ1, SRSF5, CTNNB1, DLG4, CHD3, MARK2, SIPA1L2, TRAFD1, KIF21A, RCOR2, TP53, MTA1, FUNDC2, PRKCI, TLE1, PPIP5K2, POLR2A, SORBS3, CDK11B, PRPF3, SAFB2, HAT1, IRF2BP1, NEO1, CRKL, TMX1, RBM12, BNIP3L, REPS1, YJU2B, VIM, DROSHA, SYNRG, OXSR1, AMER2, AHNAK, DGKD, CDK16, ELAVL1, PLIN3, SRPK2, MLLT11, EIF3CL, SP3, SRRM2, KIAA1143, EIF3G, MYL9, DPPA4, SEC22B, NCOR1, CASK, FBXO42, CHAF1B, TBR1, USP16, MAPK7, POLR3C, DBNL, PPP1R18, KDM5B, IGF1R, MAP4, ADCY2, PPP1CB, BEND3, MSANTD3, SOX13, THUMPD1, DNM1, GINS2, SOX2, CCDC6, CDK2, KHSRP, ATAT1, STT3B, BICD2, SPNS1, GTF2F2, TCOF1, GRIPAP1, PPP1R3D, USO1, TFAP4, DNAJC17, TCF4, DDX17, YRDC, FLNC, ATRX, UTP3, ANK2, ZSWIM8, ACSS2, CAMSAP2, CTNNA1, PGK1, SURF2, MPHOSPH8, TRIP12, PHLDB1, AJM1, NAV2, MICAL3, MGMT, GTF2I, TMPO, DDX54, LUC7L, TELO2, SIRPA, WIPI2, GTF3C1, HIRIP3, PNISR, AMPD2, TMEM163, CBX1, PDLIM4, SF1, NISCH, FCHO2, LASP1, DDX3X, BRSK1, ETV6, MIEF1, CCSAP, BRD9, SEMA4B, PCNX3, CAMKK2, PRKD1, FMN2, SPAST, UBA52, ARHGAP33, NACAD, LEO1, ATF2, BCL11A, TMEM230, WASHC2C, DENND1A, ABCF1, RAD23A, DOT1L, POLDIP3, YLPM1, HDAC1, RETREG2, MSH6, LARP1, CROCC, EIF4EBP2, BCAS3, TLN2, PLCD1, TUT4, ECT2, DOCK7, ADD1, ELAVL4, SMC3, DPYSL2, DDA1, HMGN3, EPRS1, EXOSC7, TBC1D4, DCAF8, GLYR1, ZRANB2, PTPN12, USP36, ZFYVE19, SENP3, UBAP2L, BIN1, NLGN3, PAK4, HP1BP3, DCP1A, SSRP1, SIRT6, MORF4L2, RPS27, PABIR1, BSG, CRTC1, RNF113A, MKI67, GJA1, CLASP2, MTSS2, SMARCC2, KIFAP3, PTBP1, NUP155, UBAP1, ZMYM2, PRKAB2, MCM3, LMTK3, C9orf78, GPRC5C, SYN1, MYH10, ANKRD17, PGRMC2, SMAP1, UBA1, RABL6, NAGK, SMARCA2, GDAP1, GATAD2B, PHACTR4, BRD3, ARID1A, TRIO, ACAP2, USP5, RALY, MAP3K7, BSN, BOD1L1, MCRS1, RPS6, BCL11B, WNK2, CBARP, NUCLEOLIN, L1CAM, SPTBN1, UCKL1, EPS15L1, SRCIN1, RBM8A, DYNC1LI1, PRDM16, EFNB1, H1-10, HSP90AA1, SREK1, TANK, CLNS1A, RBM33, MAVS, PIK3C2B, FOXK1, RIPOR2, TIAM1, NOM1, RIMS3, RUFY3, MVD, CCM2, GLCCI1, JUND, DIP2B, PRRC2B, ALS2, NUP133, GAPDH, PLEKHA6, IARS1, IWS1, AJUBA, PSMA5, PSMD2, UFL1, ZSCAN18, EHBP1, FLII, U2AF2, PDCD5, KBTBD11, PDS5B, CCDC9, EAPP, SMCR8, DCAF1, CXCR4, SLX4IP, CAMK2D, CHLSN, CREB1, CPSF6, CCDC88C, H2AX, STX7, PHF3, DCLK1, HNRNPD, EIF4H, MLLT1, CCDC8, WDR37, TCEAL2, TMCC1, LIMD2, MSANTD4, RSL1D1, NOC2L, NOP2, RRP36, DCLK2, RPRD2, EIF4G2, PEG10, GIGYF2, ZNF292, H1-2, TRAPPC12, SPAG9, G3BP1, TERF2, CLIC6, NSFL1C, TAOK1, U2SURP, SERINC1, ZCRB1, USP24, STIP1, PALM, ARHGAP17, AHCYL2, LSM14A, VGLL4, SOX5, GPRASP2, NCOA3, SNRNP70, ATXN2L, LZTS1, DCC, KRT8, RPS10, DACH1, ANKS1A, CACTIN, AGAP1, SAP130, SNAP91, TFIP11, BANF1, GAP43, DCX, GOLGA4, NUCB1, PHACTR2, KANSL1, DNMT3A, RABEP1, LUC7L2, CCNY, ARPC5L, ADAR, LIG3, ZNF462, FAF1, ARHGEF7, RERE, PRPF40A, CDC26, ALKBH5, CDK5, SUB1, HDAC7, FBXL20, CENPF, DPYSL3, TMEM169, SRSF3, YBX1, MED1, ATL1, PRKAR2B, NUMBL, MAP7, PAXBP1, DLGAP4, FGF13, ILF3, DNAJC9, RAB8A, KHDRBS1, SPINDOC, KDM2B, MACF1, SALL2, TLE4, SLC16A1, RPLP2, HUWE1, APC, PRR36, FNBP4, NAP1L4, ADGRL2, EPB41, PLEKHO1, WAPL, CIAPIN1, XPC, CASC3, ABI2, ARHGEF40, TTC28, VDAC2, SPECC1L, CAMKV, RPS6KA6, RAB11FIP2, METTL16, GCFC2, MGA, ZDHHC5, ZNRF1, NUP153, GIT1, ARHGAP21, DMWD, PCNP, PWWP2A, ABL2, ASMTL, AZIN2, PABIR2, KDM5C, ERF, TRIM2, LAMA5, GMPPB, RPS2, PARD3, HELLS, NHSL1, GAPVD1, WRAP53, KIF1A, CCDC88A, CHTF18, PALLD, VAMP4, NKTR, HERC1, UBE2E3, CDK18, ARL3, PLCL2, TAGLN3, MAPRE1, PWP1, GORASP2, CEP170B, KIDINS220, PFKP, PRDM2, CHMP3, SEZ6L, NMT1, DHX16, KANSL3, EDF1, KAT6A, MAST2, PHIP, RNPS1, RAN, SRSF9, RBM10, GYS1, ACBD3, HCN3, RRM2, RBM12B, KLF3, MFF, BASP1, DVL2, PEX5L, CDCA5, CIC, SH2B2, PRPF31, ASH2L, RBM26, UBA2, PFDN4, CPSF7, CARMIL1, GTF3C4, CHAMP1, SURF6, YAP1, YWHAG, PELP1, PHF6, PGRMC1, STRN3, SOS1, EPB41L4A, CAST, RFC1, C2CD5, GGA3, ZNF185, WDR44, INPP5J, PRPF38B, EIF4E, CRK, ZNF784, RMI2, NF1, MRPS16, HNRNPH1, FIP1L1, YTHDC1, MAPT, MARCKS, RTN4, NEDD4L, CARHSP1, PCBP1, TAF4, CENPV, ADCY6, ARVCF, PNPLA6, CTPS1, TRIM36, POU3F3, CDK9, KIF1C, RPS26, MARK1, PPP1R35, HDAC4, STOML2, API5, PACS1, ARHGEF12, THRAP3, ENO1, CRMP1, PLCG1, SAFB, KTN1, ACACA, LARP4, SAMD1, ACIN1, FRMD4A, LARP7, NONO, PDS5A, ZKSCAN1, WAC, RBMX, PRKAR2A, PANK2, UNC5B, ZNF711, GPCPD1, FOXK2, MFAP1, TAF12, SNAPIN, BAZ2A, ZC3H11A, NKAP, TTLL12, TNRC18, ABLIM1, SSB, KMT2D, ARHGEF2, GPATCH8, EMSY, SEC16A, EIF4ENIF1, ARHGAP39, SRRM1, SRSF8, PCLO, WBP11, PDHA1, EMC1, PHYHIPL, SRSF4, PDZD8, LARP1B, GYG2, MTMR12, C1orf35, CTTN, SENP1, WDR43, SFPQ, CASKIN1, SPATA18, AKAP17A, ILDR2, PPP1R12A, RABGAP1, FUBP1, PDIA6, LIG1, FTSJ3, FTH1, NYAP2, SH3GL1, EIF3B, PRKCG, ABL1, CTNNA2, GPRIN3, ZKSCAN8, VPS4A, NELFE, SNX4, CEP170, MID1, RPGR, HTT, ID4, MZT2B, MADD, PTMA, TLE3, RBMX2, HJURP, RIOK1, SMC1A, SPIRE1, C1orf226, EIF5, ZNF318, ZC3H18, AFDN, PIK3C2A, PPP2R5E, UTP18, GPN1, C1orf21, IGF2BP1, HABP4, CLVS2, EPB41L1, PRKACA, FAM193A, NIPBL, ITSN1, RIC8A, MBD1, TTYH1, ACLY, MIIP, VPS4B, HECW2, DSN1, RASAL2, PABPN1, APEH, OSBPL8, CHD4, PPAN, EIF3D, FSD1, DDX41, PPP1R2B, STIM1, FNBP1L, NHERF1, EPN1, DICER1, ATP2B1, CBX3, GATAD2A, NBEA, UBL4B, SMARCA5, SAMD4B, RPS6KA1, MLF2, ISCU, SPDL1, SSR1, LENG8, SRSF12, SUPT20H, EDC4, PRMT3, CDK12, H2BC21, MOCS3, RALBP1, SMAD1, PPP1R14C, PPIP5K1, BZW2, ASAP3, SH3GLB2, ZRSR2, RAPGEF6, SMG9, CLIP2, INCENP, TJP3, PML, EFHD2, SCAF11, COIL, NCKIPSD, MBD3, CDK14, PGM3, ITPRID2, PROX1, ADNP, CNKSR2, ANAPC1, ZFC3H1, ANK3, JPT2, NCAPH2, CREBBP, CRACD, TBC1D5, CADM4, SGIP1, SH3BP4, CACNA1H, EIF4G3, AIFM1, PTPN13, MSI1, CD2BP2, ZNF687, CXADR, TBC1D9B, LDB2, USF1, LRFN4, CCNK, SZRD1, PATL1, EFS, PLPPR3, TLK2, PSD3, UBE2J1, PCF11, VGF, CNOT12, SLC35B2, NLGN2, TOP2A, SLC2A1, TLE5, PIAS1, HNRNPUL1, TRA2B, EML4, FAM117B, PBRM1, DYRK1B, TTYH3, ZFP36L1, PRKCB, RRAS2, AGFG1, TCEAL3, CDK7, DYNC1I2, MARCKSL1, FAT4, ZNF579, WDR4, DCAF10, EPB41L2, ACTR10, DYNC1LI2, SEC61B, MAP1A, ARAF, PPP3CC, TIMELESS, MAGI2, EML1, GRK6, EPB41L5, SRRT, SLC16A3, BCLAF1, SNTB1, NUP214, MSL1, LIMD1, CAMK2B, EIF4G1, MYEF2, PRCC, SCAF8, SDAD1, TP53BP1, MAP7D1, AKTIP, MTMR2, PEA15, CAMK2G, NAP1L1, PAICS, HSPH1, ALDH3A2, RPRD1A, RBM6, PLCL1, HMGCS1, ZNF358, AKAP12, R3HDM1, WNK1, CUL3, CBX5, EVL, CANX, TCF20, KIF21B, WIZ, ELFN1, COL19A1, TRIP10, OTUD5, ARHGAP32, HECTD1, SEC31A, MTX3, PPP2CB, DNMT1, SMARCC1, CD37, BRD1, ICE1, FKBP15, PPP3CB, WDR47, ARL2, FARP1, SCAP, SAMTOR, BAG6, JAM2, HTATSF1, SERPINH1, UIMC1, PTBP2, SMARCA4, TRAM1, HACD3, ARID4B, STRIP1, CLK3, SEC62, SIN3B, RANBP3, NECTIN1, DTNA, SET, PJA1, OTUD7B, PDAP1, RBM17, ARHGAP12, AKAP9, AIDA, PIKFYVE, DCAF5, RETREG3, CAP2, BEND5, APBA2, NUP93, SRGAP2, TBCK, HOMER3, MTDH, PCYT1A, ZNF219, TNIK, CETN2, USP42, TJAP1, USP39, PPP4R3A, PPM1E, ZNF326, RAMAC, PGM2L1, LRRC4B, EXOC7, RAVER1, AFAP1, ARID1B, AGAP3, GTPBP1, GRIP1, TUBA1A, PTBP3, WASHC2A, EPN2, PNMA8A, CCDC136, HAUS6, PAK2, VCX3A, PRKCA, BRD4, ESF1, PNN, WDR20, STK32C, POGZ, PPFIA3, STX1B, DCP1B, IRF2BP2, ZNRF2, PUM2, SKIC2, ZNF423, FYTTD1, VIRMA, MEPCE, TARBP2, SEMA4G, ZNF521, RAPGEF1, SLC8A2, GPS1, LEMD2, ZFP91, KRT1, HNRNPLL, RB1, DMAP1, RPS3, ARGLU1, CUL2, TP53I11, DNAJB2, MECP2, GPRIN1, SLC35H1, ARFGEF3, PKM, TTC33, EIF5B, USP10, PRKRA, NCOA5, SON, DDX42, PLEKHA7, EEF1G, AAAS, PKP4, MAP1B, TRIM24, BRSK2, TRPS1, PRKAA1, SAP30, SMPD3, MPP2, PACSIN2, CCDC167, PPP1R3G, FAT1, TRIOBP, PI4KB, TERF1, NSUN2, GORASP1, MIA2, SCAF1, H4C1, MAPK1, CHAF1A, FKBP4, KDM1A, SPEN, SLC9A1, INTS3, DNM3, ANLN, G3BP2, ZCCHC8, TH, STK11IP, TPD52L2, WNK3, SRGAP1, H1-3, TRIM28, SMN1, OGA, ZNF608, LZTS2, ZNF516, TJP2, RPS6KB1, RCC1, PHF21A, H3C2, DLG5, SH3PXD2A, HNRNPA3, BLTP1, XPR1, IGF2BP2, PRRC2C, WFS1, KAT7, ESYT1, N4BP1, NUMA1, SLTM, DLGAP1, SGTA, ZNF618, NASP, KIAA1671, H1-5, HSPB1, NUP88, SF3B2, MSANTD2, MAPKAP1, NHSL3, RANGAP1, MXRA7, MCF2L, IRS2, RSRC2, CCDC97, NAA10, SIN3A, CUEDC1, MAPK8IP3, SRPK1, SIPA1L1, RPL18A, GLI3, PITPNC1, UFD1, RTKN, SRSF7, SHC3, ADGRL3, HDGFL2, LIN28A, SF3B1, EPHA2, RBM15, MSL3, MCMBP, ROBO1, REXO1, SPTAN1, MSLN, NEK1, SCML2, STK11, EFTUD2, SKP1, CFL1, RFTN1, RPTOR, AMER1, STAM, SRGAP3, SRC, C2CD4C, WDR77, DDX46, MVB12B, EPB41L3, RPLP0, BAG3, WASL, PPHLN1, MPRIP, PPP2R5D, DDHD1, PTPRA, VANGL2, PBDC1, HDGF, EPPK1, CCNL1, RBSN, HCFC1, HNRNPA1, ARFIP1, TARS1, LLGL1, MAPRE3, SCARF2, DUT, FAM110B, CHD1, NUCKS1, RRBP1, UNC13B, TEX2, H1-4, CAAP1, PCIF1, DDB2, RCAN1, UBL7, CTNND1, MAGED2, CENPA, ANTXR1, BYSL, PSIP1, INPP5E, HMGA1, BLTP3B, MAPK3, MYO5A, FAM53C, HDGFL3, PHF10, WIPF3, KRT2, PPFIA1, RNF169, MTA3, SND1, RELCH, CDC23, EIF4B, DHX29, SPATA13, GSK3A, STK10, MCM2, PLEC, SHROOM2, ALMS1, FMNL2, ANP32B, KIF1B, CAD, AKAP13, CRIP2, RNF185, DNAJC5, ADAM10, SCNM1, SETD2, PSEN1, GSE1, WDR7, EIF4EBP1, ZMYND8, MIOS

Column: media-1.xlsx-Table_S20-Unnamed_2
Genes (317): MAP1A, PPP1R14C, ZC2HC1A, WDR43, PGK1, CAP2, EPB41L2, MAPT, SNTB1, CARHSP1, LZTS1, IGF2BP1, TRIM71, PBRM1, EP400, SALL2, TRIM24, ANKRD34A, TIAM2, MGA, ENAH, USP24, CLNS1A, MARK3, KIFAP3, ASAP3, L1CAM, MAP4, ARHGEF7, NOC2L, KANSL3, SCAF11, HP1BP3, SH3GLB2, SON, WDR44, DPYSL3, KIF1A, CCDC136, DPPA4, AKAP12, BIN1, NUP133, FSCN1, EIF3D, TLE4, CLVS2, USP39, SRRM2, PEX5L, PPHLN1, PYGB, NUCKS1, ACTR10, GPRIN1, METTL16, DNMT1, LUC7L, EVL, AZIN2, SGIP1, RIMS1, ARHGAP23, SAFB, AMER2, TPPP, PLPP6, U2SURP, HNRNPC, CNOT12, KIDINS220, BCLAF1, ZNF462, TJP1, KMT2E, SEZ6L, IQSEC1, SNRNP70, RB1, STK39, TRIM36, INPP5J, TUT4, SRC, NECTIN1, CDK11B, KLC4, NDRG2, ZNF318, ACTB, CDK13, BPTF, FSD1, PNMA8A, ERC1, TRIOBP, STAM, CRMP1, PTBP1, HMGA1, SIPA1L2, VPS4B, SORBS1, C2CD4C, MARK2, CDK12, FIP1L1, TNIK, LIN28A, RPL4, CWC22, ANKRD17, TOP2A, ANK2, REM2, CCNL1, ARGLU1, PTPN13, BUD13, ZC3H13, FAM110B, SRCIN1, EPB41L1, THRAP3, AKAP17A, PITPNC1, MTA1, DNM1, NSRP1, SRSF3, SRPK1, SRSF6, SYNJ1, RBM10, PRR36, MICAL3, KIF21A, GTF2I, TCOF1, ATRX, RELCH, PAK4, KHSRP, MARCKS, TUBA1A, PCLO, RALGPS2, NHERF1, RSF1, HECTD4, HCN3, EIF4B, SPNS1, RBM39, TOP1, AHNAK, INPP5F, GIT1, FLNC, PLPPR3, SRGAP3, EHBP1, SH3PXD2A, BRSK1, SVIL, PHACTR4, SYN1, SCAF8, DACT3, UBAP2L, MCM2, PHYHIPL, SREK1, ANKIB1, SSB, CCDC86, CLASP2, SETD2, ADGRL2, RFTN1, ZMYM4, INA, CDK9, EML3, CBX3, VGLL4, CAMSAP2, ALDOA, ACIN1, MAP1B, DGKD, ITPRID2, MADD, ZNF521, SPTBN1, ZNF638, LLGL1, FARP1, ING5, GRIP1, CAMSAP3, TLE3, NF1, MATR3, STMN1, LIG3, RAVER1, DDX54, SIRPA, SLC8A2, KRT8, DDX46, AP3B2, AKAP13, ISCU, TCEAL2, CXADR, RTN1, SFSWAP, SPINDOC, MAP7D1, ARAF, SHB, MAP2, MLLT1, CDK7, TRIM2, TP53BP2, NCOA5, ZC3H18, DROSHA, RASGRP2, SMPD3, ANLN, DNAJC17, EFNB1, PALLD, SCAF4, DDX23, CTNND2, HDGFL2, PLEKHA5, DPYSL5, MTA3, EPB41, CASKIN1, PSIP1, SRGAP1, HDAC1, RTN4, PLCL1, NUCLEOLIN, SRSF11, ECT2, AKAP9, CEP170, RTN3, PRP4K, ZNF784, R3HDM2, ADAR, LUC7L2, VANGL2, PPP1R12A, SRSF7, YAP1, DCLK1, PRKRA, SLAIN2, SRSF9, GAP43, CHAMP1, PPFIA3, SRRM1, PSMA5, EPB41L3, RFC1, TP53BP1, DPYSL2, SMARCA4, BANF1, PNISR, PPIG, MAPK8IP3, PPM1E, XPR1, BOD1L1, ABCF1, DEK, NEURL4, PTTG1, CASC3, GLI3, SERINC1, TBR1, DCX, DVL2, DCLK2, MARCKSL1, PALM, MAPRE2, NIPBL, NUP93, SRSF12, TTYH3, RBM15B, NEFM, KIAA0930, GDAP1, TMEM192, MTCL3, RAD23B, MARK1, CELSR3, TUBB2B, PTBP3, DCAF8

Column: media-1.xlsx-Table_S22-Unnamed_3
Genes (35): ARAF, CDK9, CDK11B, MARCKS, SSB, DNM1, SRC, YAP1, BANF1, HMGA1, PTTG1, HDAC1, ECT2, MATR3, LLGL1, CDK7, MARK2, ADAR, RB1, CRMP1, L1CAM, ACIN1, DCX, PGK1, DPYSL3, MAP4, STMN1, STK39, RFC1, PYGB, TP53BP2, NHERF1, IGF2BP1, DEK, DROSHA

Column: media-1.xlsx-Table_S24-Unnamed_2
Genes (34): PTBP2, NPTN, ELAVL2, CAT, CYFIP1, ATP2B1, LAS1L, DPYSL2, ATXN2, DOCK1, PAK1, CTNND2, FOXG1, CTR9, ALDH5A1, NBEA, CRMP1, HRAS, PPP3CA, MYH9, GLO1, CHD7, EIF5A, NRCAM, PSD3, PCCA, ATP1A1, SLC25A12, ATP9A, BIRC6, SLC1A2, CORO1A, SND1, ANXA1

Column: media-1.xlsx-Table_S24-Unnamed_12
Genes (56): PRPS1, NECAP1, SPART, ATL1, LETM1, MDH2, RAD50, HK1, EFNB1, MORC2, GPT2, GLS, SEC23A, CYC1, NUP37, GATB, SLC25A1, NDUFB11, RBKS, GLUD1, IGBP1, CACNA2D2, TSEN34, SV2A, LMAN2L, DTYMK, BRD2, SLC25A22, SLC30A9, CAD, PDHX, ATP5F1A, KIDINS220, QARS1, ZNF219, NRAS, SLC35B2, HPRT1, SLC2A1, EXOSC5, ATP6V0A1, VPS41, BPTF, UBR7, FDFT1, MTMR1, KIF4A, ATP5F1C, TMEM11, SMS, NFASC, UQCRC2, GFER, GOT2, GLUL, ACO2

Column: media-1.xlsx-Table_S24-Unnamed_19
Genes (62): MAP1A, CHAMP1, SON, DDX23, MAP1B, PRKCB, TLE3, NF1, STK39, CTNND2, SRRM2, SPTBN1, AHNAK, SMARCA4, SRSF11, TRIM33, ANKRD17, TBR1, CDK16, CADPS, NUP133, DPYSL2, ZNF462, MARK2, NLGN3, DNM1, AKAP9, ATRX, SET, KIF1A, MTSS2, CAMK2D, NASP, KMT2E, NEO1, MARK1, SRGAP3, CDK13, GLI3, CRMP1, CASKIN1, PSD3, SCAF4, H1-4, HECTD4, SETD2, EP400, ANK2, MAPT, RIMS1, SYNJ1, NIPBL, USP24, GTF2I, SYN1, ACTB, PPFIA3, CASK, UBAP2L, GRIP1, DPYSL3, CHD1

Column: media-1.xlsx-Table_S24-Unnamed_29
Genes (46): TNIK, CENPF, ALDOA, TIAM1, LMNB1, GDAP1, L1CAM, MAPK8IP3, TRIM36, DPYSL5, SALL2, DCX, LIG3, UBA1, JAM3, TUBB2B, NSRP1, NECTIN1, ADAR, SMARCC1, KIF21A, SV2A, BPTF, ARL3, BUD13, ALDH3A2, AP3B2, YAP1, POLA1, DPF2, KIDINS220, VANGL2, HNRNPC, TUBA1A, RFC1, TCOF1, PPP1R12A, MADD, EPB41L1, IQSEC1, TRIM71, EFNB1, PHKA2, FMN2, SLC16A2, MAPRE2
